Paper: PMC12367607
Gene lists read by software from the paper's tables and supplementary files (Rummagene). Names were converted to human gene symbols, whatever the organism studied; row order is not kept.

Column: 12672_2025_3393_MOESM4_ESM.xlsx-Sheet1-Overlap_RASE_DEG_siMETTL3_14_siNC
Genes (52): ABL2, ACHE, ADAMTSL4, ARMC9, ATP2A3, BCL2L11, BIRC3, BMF, C1RL, CATSPER1, CDH23, CGNL1, CYB5D2, DDIT3, DHRS4, FCGRT, GRM4, HAP1, HDAC11, IDUA, IFITM10, IGF2, IL31RA, IQSEC2, IZUMO4, LEPROT, LMNTD2, MAP2, MCTP1, METTL3, NPEPL1, OSBPL5, RAD21L1, RASGEF1A, RNF19B, S100A13, SCARB1, SLC2A9, SLC6A9, SPNS2, SPTBN5, STAC, THEMIS2, THNSL2, TMEM120A, TMEM156, TMEM53, TMEM8B, TRAPPC6A, TRIB2, TSTD1, TTC39A

Column: 12672_2025_3393_MOESM4_ESM.xlsx-Sheet1-Overlap_Peak_DEG_siMETTL3_14_siNC
Genes (16): ABCA2, B4GALNT4, BTBD2, CELSR2, CLU, FAM171A2, GP1BB, ITM2C, MYRF, NSUN2, PTK7, SCARB1, SLC22A17, SLC29A4, SLC6A6, SQSTM1
